Paper: PMC6899270
Gene lists read by software from the paper's tables and supplementary files (Rummagene). Names were converted to human gene symbols, whatever the organism studied; row order is not kept.

Column: BMRI2019-4291689.nxml--Gene_symbol_upregulated_expression
Caption: to the P value. The top thirty up- and downregulated DEGs are listed in **Table 1**  The top 30 up- and downregulated DEGs in peripheral blood mononuclear cells of patients with OARPL38PPP3CATROVE2PRPF40ACEP350MRPS31RAB11AZC3H14USP12GTF2H5ITPR1MTF2CLCN3C6orf62MOSPD1PIGFPREPLTHUMPD1CEP57PHACTR2ADAMTS10E2F3ING3MYCBP2USP7PHKBMED1NDUFA5IKZF1C7orf43RAB3DCDV3FRS3ARF3LMO4RING1NADKMTMR3PTGES2MAXLOC100996752MARSSIGLEC7DUSP3TNFAIP2MAT2ABRD2MED12SLC25A28STX16USP21TM9SF4CBFBGGA2POLGYKT6CLASRPRCN3
Genes (56): ADAMTS10 ARF3 BRD2 C6orf62 CBFB CDV3 CEP350 CEP57 CLASRP CLCN3 DUSP3 E2F3 FRS3 GGA2 GTF2H5 IKZF1 ING3 ITPR1 LMO4 MAT2A MAX MED1 MED12 MOSPD1 MRPS31 MTF2 MTMR3 MYCBP2 NADK NDUFA5 PHACTR2 PHKB PIGF POLG PPP3CA PREPL PRPF40A PTGES2 RAB11A RAB3D RCN3 RING1 RO60 RPL38 SIGLEC7 SLC25A28 STX16 THUMPD1 TM9SF4 TNFAIP2 TRAPPC14 USP12 USP21 USP7 YKT6 ZC3H14
